Source: Rummagene, which extracts columns of genes from supplementary tables. Genes are given as human symbols even where the study used another organism, and not in the table's order.

Genes (6): PROKR2, ANOS1, FGFR1, FGF8, PROK2, CHD7
Column: 12020_2026_4854_MOESM1_ESM.docx-0-Gene_name

Genes (7): IL17RD, SEMA3A, DUSP6, FGF17, SPRY4, FEZF1, HS6ST1
Column: 12020_2026_4854_MOESM1_ESM.docx-0-Gene_name_2

Genes (7): WNT4, LHB, NDNF, FLRT3, SOX9, FSHB, SRY
Column: 12020_2026_4854_MOESM1_ESM.docx-0-Gene_name_3

Genes (5): NR0B1, CBX2, MAP3K1, SOX3, DHH
Column: 12020_2026_4854_MOESM1_ESM.docx-0-Gene_name_4

Genes (7): STAR, MTHFR, CYP17A1, ZFPM2, SRD5A2, CYP11B1, HSD3B2
Column: 12020_2026_4854_MOESM1_ESM.docx-0-Gene_name_5

Genes (6): AR, INSL3, LHCGR, WDR11, SOX2, CYP11A1
Column: 12020_2026_4854_MOESM1_ESM.docx-0-Gene_name_6

Genes (7): SNRPN, POR, DHCR7, PTPN11, NDN, DMPK, RSPO1
Column: 12020_2026_4854_MOESM1_ESM.docx-0-Gene_name_7

Genes (6): NR5A1, LZTR1, AMHR2, SOS2, RIT1, AMH
Column: 12020_2026_4854_MOESM1_ESM.docx-0-Gene_name_8

Genes (46): GATA4, PLEC, GLI2, NRIP1, MTM1, PTEN, ASCC1, ANOS1, CDC42, ZMYND11, MCPH1, SRD5A2, NR5A1, MAMLD1, HSD17B3, SOX10, FGFR1, CEP152, KMT2D, NF1, FGF8, DST, ATRX, TCF12, RIT1, CUL7, SHOC2, DUOXA2, CCDC141, FLRT3, MAP3K1, DMD, KISS1R, FOXP3, PROKR2, CHD7, GLI3, FBN2, DHX37, CYP21A2, AR, ASPM, ABCC8, SBDS, SEMA3A, NFKBIA
Column: 12020_2026_4854_MOESM1_ESM.docx-1-Gene_name

Genes (13): HRAS, FGFR2, FLNA, DUSP6, ERBB2, RRAS2, MRAS, FGFR1, FLT4, FGFR3, FGF10, SPEN, FGF8
Column: 12020_2026_4854_MOESM1_ESM.docx-2-Gene_name

Genes (13): IGF2, KDR, KIT, NRAS, MAP2K1, MAPK1, LFNG, PRKACA, MAX, KRAS, MAP3K1, NF1, PRKACB
Column: 12020_2026_4854_MOESM1_ESM.docx-2-Gene_name_1

Genes (13): NOTCH2, RAC3, RASA2, MAP2K2, BDNF, RAC1, RRAS, BRAF, TGFBR1, SOS1, RAF1, MAP3K7, SOS2
Column: 12020_2026_4854_MOESM1_ESM.docx-2-Gene_name_2

Genes (13): NOTCH3, GNB2, GRIN1, PTPN11, SHOC2, SYNGAP1, TIAM1, FGF17, GRIN2B, CDC42, ABL1, MAPKAPK5, PIK3CA
Column: 12020_2026_4854_MOESM1_ESM.docx-2-Gene_name_3

Genes (13): CREBBP, GATA4, RIT1, DVL1, APC2, SEMA3A, MAMLD1, DVL3, PROKR2, CTBP1, FLRT3, AR, EP300
Column: 12020_2026_4854_MOESM1_ESM.docx-2-Gene_name_4

Genes (13): WNT3, WNT4, RSPO2, ROR2, PORCN, SMAD4, GPC4, SIAH1, SOX10, FZD2, WNT5A, FBXW11, RSPO1
Column: 12020_2026_4854_MOESM1_ESM.docx-2-Gene_name_5

Genes (12): WNT7B, CYP21A2, CAMK2A, VANGL1, MEGF8, CHD7, TBL1XR1, NR5A1, EVC2, ANOS1, WNT7A, EVC
Column: 12020_2026_4854_MOESM1_ESM.docx-2-Gene_name_6

Genes (12): PTCH2, SMO, PTCH1, GPR161, AKR1C4, GLI3, SUFU, COMT, CDON, KIF7, GLI2, GLI1
Column: 12020_2026_4854_MOESM1_ESM.docx-2-Gene_name_7

Genes (12): CYP17A1, DLL3, HSD3B2, JAG1, CYP19A1, CYP11B1, STS, SRD5A1, CYP11A1, SRD5A2, AKR1C2, HSD17B3
Column: 12020_2026_4854_MOESM1_ESM.docx-2-Gene_name_8

Genes (100): ALG12, CDON, BLM, COG5, BRCA1, ANOS1, AKR1C2, AXL, AMH, BDNF, ALX4, CLCN3, CTCF, ATRX, ALG8, CDC45, ATP6V0A2, BBS4, BIN1, ALDH1A2, CHST14, CCDC22, ARID2, BRWD3, CLP1, ARVCF, ABCB7, CSPP1, ADARB1, BBIP1, CYP11A1, ADNP, BBS2, ALDH18A1, CFAP418, COL3A1, B9D1, B3GLCT, COMT, AKR1C4, BCOR, APC2, CCBE1, AMHR2, ADAMTS15, ANKLE2, CITED2, CCDC141, COL4A1, CUL4B, CEP290, BCL7B, CRPPA, CCDC32, ARNT2, BBS9, AARS1, CLIP2, ABCD4, ANKRD11, B3GALNT2, BBS12, BBS7, ACTA2, CDT1, CLCN4, ADAT3, ACTG2, ANK1, AP1S2, AR, CEP120, CDK8, CYB5A, BRAF, CPLX1, CARS1, BRF1, BUD23, BAZ1B, BBS10, BICRA, CAMSAP1, CC2D2A, CASZ1, CTBP1, BRD4, CEP19, CWC27, ASXL3, ARX, ATN1, BBS5, BRIP1, CAMK2A, CEP152, ATP6V1E1, CBL, B9D2, ARID1A
Column: 12020_2026_4854_MOESM1_ESM.docx-3-Gene_name

Genes (100): FGF17, DMRT3, ERCC5, DYNC2H1, DDX3X, ELN, EVC2, ESS2, DDB2, FANCG, DOK7, FANCD2, FDFT1, FBN1, DHDDS, DUSP6, ERCC8, FIG4, EP300, DVL3, EXT2, DYNC2I2, DTYMK, EZH2, DDX3Y, FARS2, EIF2S3, DNM2, FANCL, DYRK1A, DAZ4, DGCR2, DAZ3, EMG1, FANCM, FGFR3, FANCA, FBLN1, DDX59, FANCE, FGF8, FGFR1, DGCR8, DPF2, ERCC1, DNAJC30, ESCO2, DIS3L2, DAZ1, DLK1, FGFRL1, DGCR6, DLX4, FGF10, DEPDC5, DSE, DVL1, ERCC3, CYP17A1, EFNB1, FAT4, DHX37, FAM149B1, DAZ2, DACT1, FANCC, FBXW7, EHMT1, DNAJC21, DNMT3A, EVC, FGD1, DAG1, DPYSL5, ESAM, DDX6, DKC1, FEZF1, ERCC4, DYNC2LI1, DHODH, DLL3, ERCC2, DHCR7, EED, DCC, ERCC6, DPAGT1, CYP19A1, DNAJC19, EBP, EIF5A, EIF4H, DYNC2I1, FANCB, FANCI, EBF3, FGFR2, DPP9, FANCF
Column: 12020_2026_4854_MOESM1_ESM.docx-3-Gene_name_1

Genes (97): IGF2, HOXD13, HBA1, IRF6, FKBP6, FKTN, GP1BB, GTF2IRD1, GTF2E2, KAT6A, FZD2, FLT4, HS6ST1, JMJD1C, HSD17B3, FLI1, GTF2IRD2, IGBP1, GABRD, IRX5, IL17RD, HIRA, FLNB, KANSL1, HNRNPR, GMPPB, HPSE2, FXR1, HDAC8, HES7, GNB2, GPC6, IER3IP1, GATA4, GPC4, HRAS, FREM2, IFT172, HDAC4, GFM2, HS2ST1, GNRHR, FLNA, GDF1, GPR161, HMGA2, JAM3, FLG, HNRNPH1, GRIN2B, H4C9, GLI2, HBA2, GLI1, FMR1, GMNN, GALT, G6PC3, GATA6, FKRP, HERC2, FUZ, GRIA3, IFT80, GPC3, HNF1B, GTF2I, H1-4, GLI3, GATA1, JAG1, HESX1, GRIP1, GLE1, GK, HIBCH, HNRNPK, GNRH1, HUWE1, FLRT3, HSPG2, INSL3, GRIA2, HYLS1, IFT27, HSD3B2, INPPL1, GATA5, GRB10, GJA5, KAT6B, FTO, IFT74, GTF2H5, GSC, KAT5, FRAS1
Column: 12020_2026_4854_MOESM1_ESM.docx-3-Gene_name_2

Genes (98): MRAP, MYLK, KDR, METTL27, NALCN, NDNF, MINPP1, NDUFB7, NAA10, NELFA, MUSK, NFIB, LUZP1, MCTP2, MAPK1, MECP2, LARGE1, MYRF, KDM5C, MKS1, MC2R, KMT2E, KDM1A, KMT2A, KRAS, MED13L, KIF21A, MYF6, KCNQ1, MYMK, MED11, MAP3K7, KDM3B, MADD, MPLKIP, NFIX, LZTFL1, MAP2K1, LAS1L, NAF1, NDN, MASP1, MTMR14, MESP2, NCF1, LIG4, KMT2D, LSS, KDM6A, KCNAB2, KMT5B, MTM1, LETM1, MYL11, NF1, LMOD1, MYOD1, MCM5, MAD2L2, MID1, MAP3K1, MRPS28, MAF, MBTPS2, KISS1, KDM5B, KDM6B, LRIG2, MED12, LMX1B, MAMLD1, MMP23B, MEGF8, LMBR1, MYH11, NDP, LFNG, LHX1, MLXIPL, KIAA0753, MKKS, MBD5, MTOR, NEDD4L, MYH3, LMNB2, MKRN3, MAPRE2, KIF7, LZTR1, LHX4, MRAS, MAGEL2, KISS1R, MAP2K2, KLHL15, LIMK1, LONP1
Column: 12020_2026_4854_MOESM1_ESM.docx-3-Gene_name_3

Genes (100): NPAP1, PIK3C2A, PPP1R12A, PAX2, PLVAP, PRKCZ, NHLH2, NPHP1, PHGDH, PPFIBP1, POLR1D, PLAGL1, POMT2, NOTCH3, POMT1, NUP88, PHACTR1, POU3F3, PAX7, NR5A1, PEX11B, PRDM13, PRIM1, PDE4D, PRKAR1A, NSD1, PDPN, POLA1, PEX2, POLR1C, NR0B1, NNT, PHIP, PROK2, NKAP, PORCN, PLAG1, NRAS, POLR3K, ODC1, OFD1, PHF8, PEX1, POR, NSUN2, PRDM16, PEX13, PEX10, PAX6, POMGNT2, OCA2, PPP1R15B, PACS2, NXN, PBX1, PPP1CB, POLR3A, PHF6, POMGNT1, PEX26, NKX2-5, PAICS, POLR1B, ORC1, PIGN, ORC6, PEX14, PRMT7, OGT, NOTCH2, NONO, PRKACB, PACS1, PEX19, OCRL, OTUD5, PRKACA, OTX2, ORC4, OTUD6B, PDE6D, NSMF, NSD2, POLD1, PIGS, PEX6, NKX2-6, PIEZO2, POLE, PEX5, PNPLA6, OPHN1, POLR1A, PEX16, PALB2, PIGG, PEX12, POMK, PEX3, NIPBL
Column: 12020_2026_4854_MOESM1_ESM.docx-3-Gene_name_4

Genes (95): RAB3GAP2, SEMA3A, SMAD4, RRAS, SETBP1, PTCH1, RIPPLY2, RAPSN, RAD21, RXYLT1, PROKR2, RIPK4, RBMY1A1, SKI, SAMD9, PYCR1, SEMA3E, RFC2, PTCH2, SOS1, RECQL4, PRPS1, SETD5, PTPN11, SIX6, RIN2, SNRPN, RORA, PSMC1, SMS, SLC26A2, SMARCC2, SLC18A3, SMARCD1, RAB18, SGPL1, SMOC1, SCAPER, RYR1, RAB3GAP1, RERE, RPGRIP1L, RNF113A, RAB23, SMC1A, SIAH1, RFWD3, RAD51, RLIM, SIM1, RAC1, RTTN, PTDSS1, SEC23A, SHOC2, SALL1, SMARCE1, SLC30A7, ROR2, SLX4, RIT1, SLC35D1, SETD2, SCYL2, SMARCAL1, ROBO1, RPL10, RPGRIP1, RASA2, SMARCA4, RREB1, RTL1, RNF135, PSMD12, SEC24C, RRAS2, SCLT1, RAF1, SLC16A2, RSPO2, SMARCA2, SMARCB1, SLC19A2, SATB2, SOS2, RBM10, SIN3A, RAC3, SMCHD1, SDCCAG8, SLC25A24, SMC3, RAD51C, RARB, PTPRF
Column: 12020_2026_4854_MOESM1_ESM.docx-3-Gene_name_5

Genes (100): SOX11, STT3B, VPS37D, TWIST1, TXNDC15, SRD5A2, TOPORS, TMEM270, STT3A, SOX4, TAC3, TMEM70, STX1A, SPECC1L, TRIP4, UBE2T, UBA1, TTC5, TRRAP, TRPM3, TDRD9, SPEN, TBL1XR1, SOX10, SYNE1, WDPCP, TOE1, TUBA1A, STAR, TSR2, TWIST2, TTC8, WDR11, TBCK, TMEM94, TCF12, TOGARAM1, STAC3, TCF4, TFAP2A, TBX3, TSPYL1, TMEM107, TMEM67, UBE2A, TSPY1, TBC1D20, THOC2, TNRC6B, TAF4, TMEM216, VPS13B, SOX2, TRIM32, TBCE, TACR3, SPRED2, TAF6, VANGL1, TCTN2, UBR7, TCTN1, SOX9, SPRY4, SOX3, STS, VPS35L, TMEM237, TUBB, SRY, TASP1, SRCAP, TXNRD2, TCOF1, SUFU, TP63, USP7, VPS50, SRA1, UBE4B, TMEM231, TBX1, UQCC2, USP9Y, TARS1, TINF2, TBX22, SUZ12, TBL2, VAMP7, STAG1, TCTN3, TIAM1, STRA6, TGDS, STXBP1, UFD1, UBR1, VAC14, TPM2
Column: 12020_2026_4854_MOESM1_ESM.docx-3-Gene_name_6

Genes (100): WDR37, JARID2, LMNA, GNAI1, COLEC10, CCDC174, ARL6, AFF4, PPP1R21, CHRNG, ZEB2, MTX2, ECE1, COLEC11, PIK3CA, KIT, WNT3, SF3B4, WNT5A, IQUB, SPATA17, ARID1B, DMRT2, CDC42, ANAPC1, BCL10, TOP2B, XRCC4, PUM1, XPA, DLX5, ZBTB18, WDR35, ATIC, H3-3A, CILK1, TPM3, XRCC2, ZMIZ1, KIAA0586, PROP1, AEBP1, ZBTB20, CHD4, SPATA4, NFIA, CD96, SMO, XPC, B4GALT7, RSPO1, ZSWIM6, WWOX, NBN, WDR62, CCDC28B, TMEM63A, XYLT2, NEB, WNT7A, ACTB, WNK3, KLHL7, WNT7B, WASHC5, NKX3-2, ALX3, CHD7, ZMYM3, FBXW11, INTS1, LSM1, H4C11, CPLANE1, ATAD3A, ZNF462, BRPF1, CDCA7, FARSB, NRCAM, WNT4, ZFPM2, DCAF17, CPE, WT1, ZNF699, ZMYM2, B3GALT6, PLOD1, YY1, ASH1L, NKAIN2, ATP6V1A, CHRM3, CKAP2L, ACTL6A, ZMPSTE24, ATR, PURA, PLOD3
Column: 12020_2026_4854_MOESM1_ESM.docx-3-Gene_name_7

Genes (100): BBS1, SRD5A1, ADAR, BMP4, TIMMDC1, BLTP1, ARCN1, WDR81, GHRHR, RUNX2, CDKN1C, HSD17B4, CYP11B1, CUX1, PRKDC, SLC29A3, PPP2R3C, CDH2, MAB21L2, HOXA13, NDUFA8, FOXP1, ATPAF2, AUTS2, PITX2, CASK, GFI1B, MAPKAPK5, DNA2, INPP5E, FKBP4, THOC6, NR2F2, ACTA1, ABL1, MAB21L1, PREPL, HBQ1, LHCGR, LRPPRC, DEAF1, FBXO11, WBP4, MAX, RFX6, CREBBP, CDC6, ARL6IP6, CHRNA3, B4GAT1, RPL35A, LARS2, TGFBR1, EARS2, TAPT1, PCSK1, BUB1, FBLN5, CDH11, CYP21A2, ERBB2, LHX3, TALDO1, BRCA2, HID1, SLC33A1, TDRD7, DPH1, RBBP8, COG1, NEK1, SLC25A10, CEP41, CUL7, ESR2, FBXL4, MRPS22, OCLN, RAX, BUB1B, ALMS1, CENPT, ADA2, FAM111A, GH1, MLYCD, SC5D, SMG8, IFT56, NDUFS4, SKIC3, SRSF1, ATP6AP2, EPG5, DCHS1, CTU2, CCDC186, INTU, LEP, SLC31A1
Column: 12020_2026_4854_MOESM1_ESM.docx-3-Gene_name_8

Genes (90): KIFBP, RPL15, PIGP, SCN1B, COX7B, CCDC8, DMXL2, GATAD2B, RPL11, RPS19, HERC1, KLHL40, DCX, RPL27, FOXF1, C2CD3, SPTBN1, IFIH1, RNASEH2B, TRIM8, RPL31, RPS28, PIGQ, KLF1, OBSL1, GRM7, RPS7, GRIN1, SCN2A, PCNT, KCNA1, RPL9, PIGA, SRRM2, NKX2-1, RPS15A, RNASEH2C, ALKBH8, LHB, GLYCTK, LMOD3, TONSL, FOXC1, KATNIP, RPL35, RPS24, RPL26, SIK1, ERMARD, NEUROD2, FOCAD, SAMHD1, MED12L, CDC42BPB, NDUFB11, RPS26, RPS29, GNAO1, SUCLG1, MYMX, USP9X, LSM11, TREX1, SCUBE3, SLC25A22, PSPH, HEATR3, KLHL41, LAMA5, PUF60, RPS27, PHF21A, RPS10, RPS17, SYNGAP1, PNKP, SLC32A1, RPL8, MNX1, HCCS, SSR4, RPL18, RNASEH2A, ZPR1, PQBP1, MED25, CDKL5, NDUFA6, RPL5, RPS20
Column: 12020_2026_4854_MOESM1_ESM.docx-3-Gene_name_9

Paper: PMC13809301
